Paper: PMC12846655
Gene lists read by software from the paper's tables and supplementary files (Rummagene). Names were converted to human gene symbols, whatever the organism studied; row order is not kept.

Column: vetsci-13-00084.nxml-Table_3-Nearest_Gene
Genes (5): JAKMIP2 CD24 SV2B PDCD4 KCNH8
